Source: Rummagene, which extracts columns of genes from supplementary tables. Genes are given as human symbols even where the study used another organism, and not in the table's order.

Genes (30): AHR, BCL6, CCR8, CD38, CD7, CD80, CD86, CD8A, CD8B, CTLA4, DCX, FCGR3A, GATA3, ICOS, IL23R, IL27RA, IL2RA, IRF4, ITGAM, KIR3DL1, MPO, MRC1, MS4A1, ROS1, SPI1, STAT3, STAT6, STIM1, TBX21, THBD
Column: fgene-13-1007696.nxml--Cell_type
Caption: LIHC and ESCA. WTAP expression in normal tissue could affect immune infiltration as well (**Table 2**)  Correlations between WTAP and genes markers of normal and tumor tissues of LIHC and ESCATumorRCD19CD20 (MS4A1)CD38CD8ACD8BCXCR5ICOSBCL6IL12RB2IL27RATBX21CCR3STAT6GATA3TGFBR2IRF4SPI1IL21RIL23RSTAT3CCR10AHRFOXP3CCR8IL2RAPDCD1CTLA4CD68ITGAMNOS2ROSARG1MRC1HLA-GCD80CD86CD14CD16 (FCGR3A)XCL1KIR3DL1CD7FUT4MPOCD1CTHBD

Genes (43): AHR, ARG1, BCL6, CCR10, CCR3, CCR8, CD14, CD19, CD1C, CD38, CD68, CD7, CD80, CD86, CD8A, CD8B, CTLA4, CXCR5, FOXP3, FUT4, GATA3, HLA-G, ICOS, IL12RB2, IL21R, IL23R, IL27RA, IL2RA, IRF4, ITGAM, KIR3DL1, MPO, MRC1, NOS2, PDCD1, ROS1, SPI1, STAT3, STAT6, TBX21, TGFBR2, THBD, XCL1
Column: fgene-13-1007696.nxml--Gene_marker

Paper: PMC9511574
